Gene lists read by software from the paper's tables and supplementary files (Rummagene). Names were converted to human gene symbols, whatever the organism studied; row order is not kept.

Genes (37): AIFM1 DLAT ACO2 FH ACOT13 LAP3 ACOT9 NIT2 BAX ATP5IF1 NDUFS8 ACAT1 RARS1 SOD2 IMMT CS SLC25A3 SLC25A40 TOMM22 ACO1 FASN NDUFV2 HADH PPIF MRPS27 CYB5R3 OXCT1 CLIC4 TRAP1 GRSF1 HSPD1 ATP5MK SLC25A11 PRDX3 SLC25A6 PRDX5 TIMM13
Column: Table_1.docx-0-Gene
Caption: non-treated AC-16; 37 DEPs were mitochondrial proteins, 25 being down-modulated and 12 up-regulated ( **Supplementary Table 1**)  Click here for additional data file

Genes (235): RPSA EIF4A3 RPL10 MTCL1 DDX19B SGTA CDK5 SNX1 RTCB PRDX1 MCM6 PSMB2 STAT1 RAB18 PSMC5 STX12 MIF HLA-B PROSER2 FN1 PDLIM4 SRSF4 PGK1 SAMHD1 ICAM1 MVP ACTR2 EIF3G GBP5 EEF1E1 TXNL1 RACK1 PSMB9 SEC13 NT5E RALY CHORDC1 HSPA4 CCT8 HSPA6 ITGA3 CSE1L IDO1 LMNB1 HLA-A STIP1 CCT2 OAS3 IQGAP1 EIF3F CALD1 LYZ CASP4 SCFD1 RAB1A RPS11 PPIA WARS1 MAFF TOP2A TAP2 HNRNPA1 P3H1 ANXA6 UBE2C PTPN13 CD99 CUTA HMGA1 STRAP HSPH1 COL1A1 BROX ANP32E CAPN2 HSP90B1 SRM SPTBN1 SLC1A5 SNRPF SF1 GBP1 FKBP1A CNDP2 RPL13A MAPK15 SMARCA1 RHOC RBM28 PFN2 MTPN LGALS3BP NCAPG EHD1 PUF60 DPYSL3 YWHAE ABCE1 EIF5 PSMB5 HNRNPDL USP10 APOL2 SARNP PSMB3 ZYX PLEC PDCD1LG2 ERH PSMB8 CNN2 CHMP1A MKI67 AARS1 PABPC4 SRRM1 AP2A1 PSME2 NCAPH XRN2 MAPK1IP1L CNTLN SERPINB1 CD44 PSMD11 PGAM1 CAVIN1 APRT ZC3HAV1 ERAP1 TRAFD1 S100A16 TUBB4B PSMD5 COTL1 PKM COPB2 UBAP2L EIF4A1 HSPA5 COPS3 PDCD6IP RPL7A CD2AP UBE2L6 COPS7A RAB5C IPO7 HSP90AA1 EEF1G SEC22B PSMA2 PRPF8 IFI16 SP100 PYGB HNRNPD SEC24C TOR1AIP1 CAV1 TPP2 MX1 NAPA TUBB6 RPS23 CDC73 SRSF1 PSMB6 TRMT112 PRKDC PSME1 VIM RBM39 ADAR LMNA DHX9 KIF5B DNAJA2 EXOSC3 CEP170 H2BC21 GDI1 TUBB ERLIN2 BOLA2 IMPDH2 TPD52L2 PDIA3 RAN FKBP4 SSR3 TUBA1A CLUH GANAB HLA-C ADD1 UBXN1 ZC3HAV1L PHGDH GYG1 TMEM258 EIF3B TSN FAF2 KTN1 CAP2 LARS1 PDLIM1 PCBP2 NHERF2 TMED10 MYL1 HSPA1B OPTN NACA CTSD IFIT3 SRSF11 H1-3 FLNC NPEPPS IFIT2 RPL3 COL1A2 PML VTA1 MARCKS RPL11 NUDC TAP1 B2M RAB11A SMTN CDC37 RAC2
Column: Table_1.docx-1-Gene_name
Caption: non-treated AC-16; 37 DEPs were mitochondrial proteins, 25 being down-modulated and 12 up-regulated ( **Supplementary Table 1**)  Click here for additional data file

Genes (46): KYNU ALDH4A1 LACTB HOXB9 ALDH5A1 ACSL5 PCK2 MPP7 IFIT3 TGM2 PPM1E SLC25A22 DEPP1 RSAD2 ACADL PRXL2A PPIF MAPK10 CRYAB OAS2 TAP1 LAP3 IQCN DMGDH BID SOD2 PSMA6 ACO1 G0S2 UCP2 REEP1 MGARP NPTX1 GPT2 MOAP1 XAF1 CMPK2 PMAIP1 MRPS24 NT5M IFI27 NFKB1 ALDH1L2 EFHD1 SLC25A37 OAS1
Column: Table_5.docx-0-Unnamed_0
Caption: peaked at 12h (46 genes) of which 25 were upregulated and 21 down-regulated ( **Supplementary Table 5**)  Click here for additional data file

Paper: PMC8632642
